Source: Rummagene, which extracts columns of genes from supplementary tables. Genes are given as human symbols even where the study used another organism, and not in the table's order.

Genes (859): ABCC4, ABCC8, ABHD13, ACADVL, ACKR1, ACP6, ACR, ADAM15, ADAM18, ADAM2, ADAM30, ADAM32, ADAM9, ADAMTS4, ADAMTSL4, ADAR, ADCY10, ADGRA2, ADHFE1, ADORA3, ADPRHL1, ADRB3, AHCYL1, AIM2, AKNAD1, ALDH9A1, ALKAL1, ALX3, AMIGO1, AMPD2, AMY1A, AMY1B, AMY1C, AMY2A, AMY2B, ANK1, ANKRD10, ANKRD34A, ANKRD35, ANP32E, ANXA9, AP3M2, APCS, APH1A, APOA2, AQP10, ARFGEF1, ARGLU1, ARHGAP30, ARHGEF11, ARHGEF2, ARHGEF7, ARID1A, ARMC1, ARNT, ASH1L, ASH2L, ASPH, ASXL3, ATF4, ATF6, ATP11A, ATP1A1, ATP1A2, ATP1A4, ATP1B1, ATP4B, ATP5PB, ATP6V1H, ATP8B2, ATXN7L2, B4GALT3, BAG4, BCAN, BCL9, BGLAP, BHLHE22, BIVM, BNIPL, BOLA1, BORA, BPNT2, BRF2, C16orf95, C1orf141, C1orf162, C1orf226, C1orf54, C1orf56, C2CD4D, C8orf34, CA14, CA8, CADM3, CAMK1D, CAPZA1, CARS2, CASQ1, CCDC102B, CCDC190, CCDC3, CCT3, CD101, CD160, CD1A, CD1B, CD1C, CD1D, CD1E, CD2, CD244, CD247, CD48, CD58, CD5L, CD84, CDC16, CDC42SE1, CDH19, CDX4, CEBPD, CELF3, CELSR2, CEPT1, CERS2, CFAP126, CFAP141, CFAP276, CFAP45, CGN, CHAMP1, CHCHD7, CHD1L, CHD7, CHI3L2, CHIA, CHRNA6, CHRNB2, CHRNB3, CHTOP, CIART, CIMAP3, CKS1B, CLCC1, CLDN10, CLK2, CLN5, CLVS1, CLXN, CLYBL, COL11A1, COL4A1, COL4A2, COMMD6, COPA, COPS5, CPA6, CRABP2, CRCT1, CREB3L4, CREG1, CRH, CRNN, CRP, CRTC2, CSF1, CSMD1, CSPP1, CTSK, CTSS, CTTNBP2NL, CUL4A, CYB561D1, CYP7A1, CYP7B1, DACH1, DAOA, DAP3, DCAF6, DCAF8, DCST1, DCST2, DCT, DCUN1D2, DDHD2, DDR2, DDX20, DEDD, DENND2D, DENND4B, DGKG, DIS3, DKK4, DLG4, DMRTC1, DNAJC3, DNAJC5B, DOCK9, DOK6, DPM3, DPT, DRAM2, DUSP12, DUSP23, DVL2, DZIP1, ECM1, EDNRB, EEIG2, EFNA1, EFNA3, EFNA4, EFNB2, EIF4EBP1, ELAPOR1, ENO3, ENSA, ENTREP3, EPB41L3, EPS8L3, ERCC5, ERLIN2, ERRFI1, ETV3, ETV3L, EXO1, EYA1, F10, F11R, F7, FAM110B, FAM78B, FARP1, FBXL3, FCER1A, FCER1G, FCGR1A, FCGR2A, FCGR2B, FCGR2C, FCGR3A, FCGR3B, FCRL1, FCRL2, FCRL3, FCRL4, FCRL5, FCRL6, FCRLA, FCRLB, FDPS, FGF14, FGFR1, FKBP15, FLAD1, FLG, FLG2, FMO5, FNDC7, FNTA, FOXL1, GABARAP, GABPB2, GAS6, GATAD2B, GBA1, GDAP2, GDF9, GGACT, GGH, GINS4, GJA5, GJA8, GLMP, GNAI3, GNAT2, GOLGA7, GOLPH3L, GON4L, GOT1L1, GPA33, GPAT4, GPATCH4, GPC5, GPC6, GPHRA, GPHRB, GPR161, GPR18, GPR180, GPR183, GPR61, GPSM2, GRK1, GRTP1, GRXCR1, GSDMD, GSTM1, GSTM2, GSTM3, GSTM4, GSTM5, H2AC18, H2AC19, H2AC20, H2AC21, H2BC18, H2BC21, H3-3B, H3C13, H3C14, H3C15, H4C14, H4C15, HAO2, HAPLN2, HAX1, HCN3, HDGF, HENMT1, HEY1, HGSNAT, HIGD1A, HJV, HMGCS2, HOOK3, HORMAD1, HRNR, HS6ST3, HSD17B7, HSD3B1, HSD3B2, HSPA6, HTRA4, IDO1, IDO2, IFI16, IGSF3, IGSF8, IGSF9, IKBKB, IL12RB2, IL23R, IL6R, ILDR2, ILF2, ING1, INKA2, INSRR, INTS3, IPO5, IQGAP3, IRS2, ISG20L2, ITGA10, ITGBL1, ITLN1, ITLN2, IVL, JTB, KAT6A, KCNB2, KCNC4, KCND3, KCNJ10, KCNJ9, KCNN3, KCNU1, KCTD12, KCTD8, KHDC4, KIF25, KIRREL1, KLF12, KLF5, KLHDC9, KPLCE, KPRP, KRT4, KRTCAP2, LACTB2, LAMB2, LAMP1, LAMTOR2, LAMTOR5, LCE1A, LCE1B, LCE1C, LCE1D, LCE1E, LCE1F, LCE2A, LCE2B, LCE2C, LCE2D, LCE3A, LCE3B, LCE3C, LCE3D, LCE3E, LCE4A, LCE5A, LCE6A, LELP1, LENEP, LETM2, LIG4, LINGO4, LIX1L, LMNA, LMO7, LMX1A, LRRC52, LRRC71, LRTM3, LSM1, LTAP1, LY9, LYN, LYPLA1, LYSMD1, MAEL, MAN1A2, MAP1LC3C, MBNL2, MCF2L, MCL1, MCM4, MCMDC2, MCRIP2, MEF2D, METTL21C, METTL25B, METTL26, MEX3A, MGST3, MIEF1, MINDY1, MLLT11, MNDA, MOS, MOV10, MPC2, MPZ, MPZL1, MRE11, MRPL15, MRPL24, MRPL9, MRPS21, MRPS28, MSC, MSTO1, MTFR1, MTMR11, MTX1, MUC1, MUC5B, MYBL1, MYBPHL, MYCBP2, MYH6, MYO16, MZT1, NALCN, NALF1, NAP1L2, NAXD, NAXE, NBPF10, NBPF11, NBPF14, NBPF15, NBPF4, NBPF6, NBPF9, NCOA2, NCSTN, NDFIP2, NDUFS2, NECTIN4, NES, NHLH1, NHLRC4, NIT1, NKAIN3, NKX6-3, NOS1AP, NOTCH2, NPBWR1, NPR1, NR1I3, NSD3, NSMAF, NTNG1, NTRK1, NUDT17, NUF2, NUP210L, OAZ3, OBI1, OLFM3, OLFML2B, OPRK1, OR10J1, OR10J5, OR10K1, OR10K2, OR10R2, OR10T2, OR10X1, OR10Z1, OR6K2, OR6K3, OR6K6, OR6N1, OR6N2, OR6P1, OR6Y1, OTUD7B, OVGP1, OXGR1, PABPC1L2A, PABPC1L2B, PAQR6, PBX1, PBXIP1, PCCA, PCDHA11, PCID2, PCMTD1, PCP4L1, PDE4DIP, PDE7A, PDZK1, PEA15, PEAR1, PENK, PEX11B, PEX19, PFDN2, PFN1, PGLYRP3, PGLYRP4, PHF23, PHGDH, PI4KB, PIAS3, PIBF1, PIGM, PIGQ, PIP5K1A, PKLR, PLAG1, PLAT, PLB1, PLEKHA2, PLEKHO1, PLPBP, PLPP5, PMF1, PMVK, POGK, POGLUT2, POGZ, POLB, POLR3C, POLR3GL, POMK, POTEA, POU2F1, POU4F1, POU5F1B, PPDPFL, PPIAL4A, PPIAL4C, PPIAL4D, PPIAL4E, PPIAL4F, PPIAL4G, PPM1J, PPOX, PPP1R42, PRAM1, PRCC, PRDM14, PREX2, PRKAB2, PRKDC, PRMT6, PROZ, PRPF3, PRPF38B, PRR35, PRR9, PRUNE1, PSMA5, PSMA8, PSMB4, PSMD4, PSRC1, PTGFRN, PXDNL, PYGO2, PYHIN1, RAB11FIP1, RAB13, RAB20, RAB25, RAB2A, RAB40C, RABL2B, RANBP17, RAP1A, RAP2A, RASA3, RB1CC1, RBM15, RBM26, RBM8A, RCSD1, REG4, RFX5, RGS20, RGS4, RGS5, RHBG, RHOC, RIIAD1, RIT1, RNF113B, RNF115, RNF167, RNF170, RNPC3, RORC, RP1, RPRD2, RPS19BP1, RPS20, RPS27, RPTN, RRS1, RUMY4, RUNX1T1, RUSC1, RXFP4, RXRG, S100A1, S100A10, S100A11, S100A12, S100A13, S100A14, S100A16, S100A2, S100A3, S100A4, S100A5, S100A6, S100A7, S100A7A, S100A8, S100A9, SCAMP3, SCEL, SCN7A, SCNM1, SDCBP, SDHC, SDR16C5, SEC22B, SELENBP1, SEMA4A, SEMA6C, SETDB1, SF3B4, SFRP1, SFT2D2, SGK3, SH2D1B, SH2D2A, SHC1, SHE, SLAIN1, SLAMF1, SLAMF6, SLAMF7, SLAMF8, SLAMF9, SLC10A2, SLC15A1, SLC16A4, SLC20A2, SLC25A11, SLC25A24, SLC25A44, SLC27A3, SLC39A1, SLC50A1, SLC6A17, SLC9D1, SLCO5A1, SLITRK1, SLITRK5, SLITRK6, SMCP, SMG5, SMIM19, SNAI2, SNAPIN, SNTG1, SNX27, SORT1, SOS2, SOX1, SOX17, SOX21, SPACA7, SPAG17, SPATA46, SPIDR, SPRR1A, SPRR1B, SPRR2A, SPRR2B, SPRR2D, SPRR2E, SPRR2F, SPRR2G, SPRR3, SPRR4, SPRY2, SPTA1, SRGAP2B, SS18, SSR2, ST18, ST7L, STAR, STK24, STRIP1, STXBP3, SULF1, SV2A, SYPL2, SYT11, TACC1, TADA1, TAF13, TAF4B, TAFA3, TAGLN2, TARS2, TBC1D4, TBCD, TBX15, TBX19, TCEA1, TCF24, TCHH, TCHHL1, TCIM, TDRD10, TDRKH, TENT5C, TEX29, TEX30, TFDP1, TGDS, TGS1, THAP1, THBS3, THEM4, THEM5, TIFAB, TIPE2, TIPRL, TJP1, TM2D2, TM9SF2, TMCO1, TMEM167B, TMEM255B, TMEM68, TMEM79, TMOD4, TMTC4, TNFSF13B, TOMM40L, TOX, TPD52, TPM3, TPP2, TRAM1, TRIM45, TRIM46, TRIM55, TRPA1, TSACC, TSTD1, TTC24, TTF2, TTPA, TUBGCP3, TUFT1, TXNIP, UAP1, UBAC2, UBAP2L, UBE2Q1, UBE2V2, UBL4B, UBQLN4, UBXN2B, UCHL3, UCK2, UFC1, UGGT2, UHMK1, UNC5D, UNK, UPF3A, USF1, USP15, USP21, VANGL2, VAV3, VCPIP1, VDAC3, VHLL, VMP1, VPS45, VPS72, VSIG8, VTCN1, VXN, WARS2, WDR3, WDR47, WDR77, WDR90, WFIKKN1, WNT2B, XCL1, XCL2, XKR4, XKR9, YTHDF3, YY1AP1, ZBTB7B, ZIC2, ZIC5, ZMAT4, ZNF687, ZNF697, ZNF703, ZNF727, ZNF814
Column: 13073_2018_529_MOESM2_ESM.xlsx-MASTER-08-Gene_Symbol
Caption: structural variations that might lead to gene fusions. On average, coverage was 133× and 1**2**  Summary of NCT MASTER cohort. (XLSX 334 kb)

Genes (28): ATF1, CCDC112, CCIN, CDH9, COL6A2, COPB1, CTNNA1, DMRTA1, EPB41, EWSR1, FAM78B, FOXP2, GRIA1, LAMA3, MLANA, MSN, MYO1B, NTRK3, PIK3AP1, PINX1, PLEKHG4, RARA, RPL27, RPL35, RUNX1, TSNARE1, TYRP1, UTP20
Column: 13073_2018_529_MOESM2_ESM.xlsx-MASTER-09-Gene_Symbol
Caption: structural variations that might lead to gene fusions. On average, coverage was 133× and 1**2**  Summary of NCT MASTER cohort. (XLSX 334 kb)

Genes (11): BIRC7, BRAF, HEATR5A, HRAS, OR5D16, PRKRA, PRODH2, PRP4K, RAC1, YIPF3, ZNF850
Column: 13073_2018_529_MOESM2_ESM.xlsx-MASTER-10-Gene_Symbol
Caption: structural variations that might lead to gene fusions. On average, coverage was 133× and 1**2**  Summary of NCT MASTER cohort. (XLSX 334 kb)

Genes (175): ABCA13, ABCA9, ABCC4, ABL1, ACSM6, ADGRB3, ADIPOR2, AHRR, AKAP9, ANKIB1, ANKRD18A, AP2A2, APCDD1L, APOE, ARHGAP28, ATM, ATP10D, ATP5MGL, B4GALNT3, BPTF, BRMS1L, BRSK2, BTN1A1, C8orf33, CCDC77, CCT8, CD101, CD163, CDK6, CELSR1, CEP57L1, CEP72, CLEC14A, COL1A2, COL4A4, CSF1, CYB5R3, CYP2C18, CYP2C19, CYP2C8, CYP2C9, CYP51A1, DISP3, DOCK2, DTD2, DUSP8, EBAG9, EGFR, EPHA10, ERC1, EXOC3, EXOSC9, FAIM2, FAM131B, FAM133B, FBN3, FBXL14, FBXO3, FLNB, FNBP4, FOXA1, FSTL3, GABRA1, GATAD1, GPR33, GPRC6A, GTF2H2, HELLS, HLA-DOB, HLA-DQB2, ICAM5, IGSF5, INSM2, IQSEC3, IRS1, KDM5A, KNDC1, KRIT1, LAMA1, LANCL2, LMO2, LMOD3, LRRC30, LRRC4B, MASP2, MBIP, MCM5, MEGF8, MID2, MIPOL1, MISP, MOB2, MRPS17, MTERF1, MUC2, MUC5B, MUC6, MYC, MYH1, MYO16, NAIP, NFAT5, NFKBIA, NHP2, NINJ2, NKX2-1, NKX2-8, NYAP2, OR2L5, OR4C6, OR51F2, OR52B4, OR6C4, OTOG, OVCH1, OXR1, PALM, PAX9, PCYT1B, PDCD6, PDE4B, PDE4DIP, PDLIM1, PEX1, PHF3, PHTF1, POLDIP3, PRORP, PROS1, PSMA6, PTPRM, RAD52, RALGAPA1, RASEF, RBM48, RHBDD1, RNF126, RPS6KA3, RRP7A, SAMD12, SDS, SEC61G, SEPTIN14, SERHL2, SLC25A21, SLC25A45, SLC6A12, SLC6A13, SLC9A3, SLC9A8, SMC1B, SNAI2, SOWAHD, SSTR1, SYBU, SYNC, SYNCRIP, TBC1D12, TEX47, TMEM74, TNFRSF11B, TOLLIP, TPPP, TTN, UMODL1, USP16, UTP20, VOPP1, VSTM2A, WNK1, WNT5B, ZDHHC11, ZNF423, ZNF510, ZNF713
Column: 13073_2018_529_MOESM2_ESM.xlsx-MASTER-11-Gene_Symbol
Caption: structural variations that might lead to gene fusions. On average, coverage was 133× and 1**2**  Summary of NCT MASTER cohort. (XLSX 334 kb)

Paper: PMC5856211 (part 2 of 2)
